Gene lists read by software from the paper's tables and supplementary files (Rummagene). Names were converted to human gene symbols, whatever the organism studied; row order is not kept.

Genes (97): ANLN, ANP32E, ATAD2, AURKA, AURKB, BIRC5, BLM, BRIP1, BUB1, CASP8AP2, CBX5, CCNB2, CCNE2, CDC20, CDC25C, CDC45, CDC6, CDCA2, CDCA3, CDCA7, CDCA8, CDK1, CENPA, CENPE, CENPF, CENPU, CHAF1B, CKAP2, CKAP2L, CKAP5, CKS1B, CKS2, CLSPN, CTCF, DLGAP5, DSCC1, DTL, E2F8, ECT2, EXO1, FEN1, G2E3, GAS2L3, GINS2, GMNN, GTSE1, HELLS, HJURP, HMGB2, HMMR, JPT1, KIF11, KIF20B, KIF23, KIF2C, LBR, MCM2, MCM4, MCM5, MCM6, MKI67, MSH2, NASP, NCAPD2, NDC80, NEK2, NUF2, NUSAP1, PCNA, PIMREG, POLA1, POLD3, PRIM1, PSRC1, RAD51, RAD51AP1, RANGAP1, RFC2, RPA2, RRM1, RRM2, SLBP, SMC4, TACC3, TIPIN, TMPO, TOP2A, TPX2, TTK, TUBB4B, TYMS, UBE2C, UBR7, UHRF1, UNG, USP1, WDR76
Column: aging-15-205119-s003.xlsx-Table_S5-Supplementary_Table_2_Signature_related_gene_sets
Caption: Gene sets of immune escape, immune surveillance and proliferation, were downloaded in previous publication (**Supplementary Table 2**)

Genes (5): HLA-A, HLA-B, HLA-C, MICA, MICB
Column: aging-15-205119-s003.xlsx-Table_S5-Unnamed_1
Caption: Gene sets of immune escape, immune surveillance and proliferation, were downloaded in previous publication (**Supplementary Table 2**)

Genes (9): ADAM10, CCL5, CD274, CD47, FASLG, HLA-G, IL10, PTGER4, TGFB1
Column: aging-15-205119-s003.xlsx-Table_S5-Unnamed_2
Caption: Gene sets of immune escape, immune surveillance and proliferation, were downloaded in previous publication (**Supplementary Table 2**)

Paper: PMC10637788
